Paper: PMC8113821
Source: Rummagene, which extracts columns of genes from supplementary tables. Genes are given as human symbols even where the study used another organism, and not in the table's order.

Column: Table1.docx-0-GENE; fmolb-08-647095.nxml--Expression
Caption: Click here for additional data file
Genes (5): THBS4, THBS2, THBS3, THBS1, COMP

Column: Table1.docx-0-Query
Caption: Click here for additional data file
Genes (292): FXYD6, CDH11, ADAM12, MMP2, IL1R1, AOC3, LAMA4, COPZ2, BICC1, ZFPM2, KANK2, CRISPLD2, CTHRC1, SRPX2, CPXM1, KCNJ8, SFRP1, ZNF521, CLMP, CASQ2, CCN2, RNF150, INMT, SCN7A, VCAN, FBLN2, AKT3, DPYSL3, LUM, ST6GALNAC5, CCDC8, PDGFRB, SLIT2, LRRC32, EFEMP2, SPARCL1, FBN1, ITGA11, GDF6, MAPK10, SVEP1, TIMP3, ASPN, PRKG1, HEG1, DLC1, TGFB1I1, HSPB6, GUCY1B1, P4HA3, PODNL1, FERMT2, TNS1, TRO, FLRT2, SCRG1, THBS2, MEOX2, TSHZ3, TAGLN, PRELP, ADGRA2, MFRP, CLIC4, VGLL3, OLFML3, ZEB2, OLFML1, OMD, PLN, FGFR1, FBLN1, DOK5, IRAG1, AEBP1, NOX4, OGN, DCLK1, CSDC2, PRICKLE2, SUGCT, ZFHX4, HAND2, OLFML2B, PTGIS, ARHGEF25, PCDHGB7, SFRP2, PTGER3, HMCN1, COL5A1, MOXD1, MYH11, MRC2, HTR2A, ANGPTL1, GFPT2, COL3A1, CCDC80, FAM180A, ADAMTS2, FIBIN, NDN, SSC5D, ZNF423, TAFA5, SYNDIG1, CDO1, A2M, NACAD, NID2, MFAP5, COL14A1, MXRA8, THBS4, KCNMA1, MRAS, TMEM47, RUNX1T1, VEGFC, FN1, LTBP2, EFEMP1, PEG3, CALHM5, MEIS3, JAM2, CLEC11A, FNDC1, LOX, GNAO1, COL5A2, COL12A1, LMOD1, PKD2, ADAMTS10, CHRDL1, DZIP1, CHRDL2, EDNRA, NFATC4, PCOLCE, SFRP4, C14orf132, ADAMTS12, PCDH10, FGF7, TMEM119, C1S, GALNT15, NHSL2, BOC, PHLDB1, LHFPL6, CPXM2, ISLR, MEDAG, ANK2, SYNPO2, MRGPRF, HSPB7, FBXL7, C1R, FSTL1, TRPC1, CALD1, PLPPR4, FAP, ADAMTSL3, JAM3, PLSCR4, COL1A1, MATN3, CCN4, CPZ, MYL9, DDR2, MFAP2, ANGPTL2, ATP1A2, RSPO3, ZCCHC24, PDZRN4, MAP1A, DACT3, ARMH4, CLIP3, MN1, CYP1B1, BNC2, ACTA2, PLXNA4, PLXDC2, LAYN, CHSY3, SYDE1, LIMS2, ABCC9, PRKD1, PODN, ANTXR1, MYLK, PDE1A, DACT1, POSTN, EFS, COL1A2, DKK2, ELN, NAP1L3, TGFB3, RECK, CNTNAP1, SLC45A1, CILP, LGI2, ADAMTS1, COL10A1, SPOCK1, RASGRF2, COL6A3, SERPINF1, COL16A1, KIRREL1, STON1, MGP, MPDZ, ECM2, CMTM3, FHL1, NRP2, C7, DCLK2, ZNF135, CTSK, ARHGAP20, MARVELD1, PDLIM3, COL6A2, IGF1, COL8A2, KCND2, CNN1, PRDM6, GXYLT2, PLP1, SCARF2, ATP8B2, DCN, SULF1, FGF14, VSTM4, PCDHGA12, TIMP2, MSRB3, GLI3, RGMA, PGM5, LAMA2, BGN, COL8A1, GAS1, ANOS1, INHBA, NALCN, NRK, CERCAM, SPARC, ISM1, MAP3K12, THY1, LMCD1, KCNE4, CAVIN1, PABPC5, PRRX1, GLT8D2, CORIN, ARSI, ADAM33, HTRA3, PDZD4, COL11A1, GREM1, ITGBL1, MAGEL2, EVC, MAGI2, POU6F1, RAB31, NTM, GUCY1A1

Column: Table1.docx-0-Query_1
Caption: Click here for additional data file
Genes (343): TC2N, TRPA1, KIF23, PLEKHH1, EPS8L3, MED24, ITPKA, EPB41L4B, DLAT, CDC20, H2AZ1, BUD23, GMFB, ARHGEF39, AP1G2, NT5C3A, CNOT10, TOP2A, NCAPG2, SLC35A3, TCERG1, AK2, CCDC68, PRC1, ATP5MC3, AAMP, ASF1B, PTTG1, RAB17, ACP1, NUF2, RAVER2, PARPBP, CD2AP, NGLY1, IDH1, HNRNPA2B1, ARHGEF16, ATP5F1B, SHMT2, OXSM, ARPC5L, PDCD6IP, ZNF296, CYCS, GALE, TUBA1C, NAA15, FASTKD3, TSEN54, LRPPRC, ELMO3, UBE2T, MUTYH, PTGES3, HDHD3, MST1R, MND1, C1orf210, EBP, PSMG3, PSMD14, SGO1, CKS1B, DTYMK, NCAPH, TTF2, OARD1, TOP1, NAA25, PCLAF, GRTP1, UBE2C, GNPNAT1, PLK1, CHAC2, CNKSR1, TMEM45B, CCNB2, POLE2, POC1A, DDX39A, DKC1, MCCC2, GMNN, CENPA, ORC1, RAN, NUSAP1, AP1AR, STK26, SLBP, FOXA3, NDOR1, ALG6, RRM2, ATAD2, NOP58, CDC45, ANLN, BCL10, PRSS16, TPX2, ATIC, ESCO2, WDR43, RAB3D, FAM120A, MELK, FAAH, HAPLN1, CCNC, CENPN, PLS1, RAB11A, MRRF, CKS2, TRIP13, BCS1L, DEPDC1B, KPNA2, TRAF4, MYCBP, MAIP1, NELFA, TPMT, ZWINT, LGALS9C, RAD54L, RBM47, HSPD1, AMD1, MRPL3, ATP5MF, MCRIP2, AIFM1, ZNF57, ID1, MIA2, SFT2D1, EIPR1, PPA2, LGALS9B, ENHO, SLC25A5, CCNA2, SELENBP1, PLK4, CDCA5, RPL36A, GUF1, SAMD10, ESRP2, FSAF1, CDC7, SKA3, AFTPH, AP1M2, ESRRA, NR2F6, RAD51AP1, MIS18A, PA2G4, PDE12, EPCAM, HMMR, PSMA5, TWF1, CDC25A, NSDHL, MYO6, E2F8, EME1, GSS, ESRP1, RBM25, COX5A, ZGRF1, RACGAP1, MYO19, HDGF, KYAT3, TRIM40, BRCC3, LRR1, BORA, RCCD1, FASTKD4, PGCKA1, MTX2, SLC37A1, GMDS, KIF2C, ERP44, CDCA8, FAR1, CCT2, GRSF1, HMBS, CDS1, HJURP, KIF18A, E2F2, CDC6, MTHFD2, SLC25A10, VRK1, PNKD, BIRC5, SASS6, ETNK1, MIGA2, ZC3H12A, KDF1, TPD52, ZFAND2B, NSG1, MAP7, DXO, RAB25, GRPEL1, CDK1, KIF4A, RECQL4, FIGNL1, DPH2, SPIRE2, C1QBP, ESPL1, RCOR1, C1orf159, SELENOI, NDUFA9, AURKA, RPS6KA1, PPIH, UBA6, RFC5, MRPS30, MAPK13, CCNB1, ORC6, C6orf136, MRPS5, RTCA, FEN1, CDCA2, GLMN, GGCT, GPD2, PAPOLA, SPC25, ABCD3, SRSF9, IARS2, HSP90AB1, TRIM10, SHCBP1, BZW2, SNRPA1, MSH5, RFC3, FRAT2, RUMY2, MTHFD1, CNOT11, MAD2L1, CPT1B, DDAH1, TMEM161B, COX7B, CSTF3, CENPK, SRSF1, SAPCD1, DHX15, MARS2, EZH2, PCSK7, PAICS, LSM5, STIL, ZNF692, NCAPG, SPAG5, NUP37, NME1, LRRC1, LMNTD2, STAMBP, GINS1, KIF15, MTFR2, GSKIP, ERI2, POLD2, TCP1, LRRC59, CHTOP, PPIF, SLC5A6, IFRD2, DBF4, MRPS35, SRSF2, RASSF7, CMTM8, POLQ, GEN1, PTCD3, FANCI, PI4K2B, TMEM125, PBK, SRPK1, STARD10, CCNK, SNRPA, DLGAP5, ENOPH1, ATP5IF1, HOOK1, TROAP, ATP5MJ, PRELID3B, AP4B1, OIP5, SFXN4, NHERF1, MRPL44, PGAP2, GNL3, MYO5C, PRKCZ, FASTKD1, CXCL3, BUB1B, MACIR, GINS2, HNRNPC, HMGN1, RELCH, MTIF2
